Paper: PMC8261504 (part 2 of 183)
Source: Rummagene, which extracts columns of genes from supplementary tables. Genes are given as human symbols even where the study used another organism, and not in the table's order.

Column: ADVS-8-2101458-s008.xlsx-S_Table_8_2_TCGA_cell_death-Unnamed_53
Caption: Supporting Table 8.2  Click here for additional data file
Genes (70): ACO2, BRCC3, BTK, CAPN1, CCL19, CDC25C, CDKN1A, DCTN6, DDIT3, DDX28, DEFA6, DENND2B, DUSP19, EDNRA, EXO1, FAS, FAXDC2, FEN1, FOSB, FRG1, FUCA2, GCLC, GM2A, H2AC25, HDAC5, HIVEP3, HLA-F, HMGB2, HPCA, ILF3, KIF20B, KIR3DL2, LANCL1, LILRA1, LOXL1, MAP2K5, MAP2K6, MAP3K8, MAPK8, MAPK8IP1, MFHAS1, MYCBP, MYLK, NCOR1, NUP188, PEX14, PHB1, POLR3K, PPWD1, PRKCZ, PSMD5, PTH2, RAB15, RABEP2, RBM43, RWDD3, SNRPD1, SPAG5, SRPRA, SSX1, TCF4, TDG, TDO2, TMEM35B, TMSB4X, TNFRSF13B, TRAPPC6A, TXN, VIM, WNK3

Column: ADVS-8-2101458-s008.xlsx-S_Table_8_2_TCGA_cell_death-Unnamed_54
Caption: Supporting Table 8.2  Click here for additional data file
Genes (67): ADM5, AK4, APAF1, AQP9, ARVCF, ATP5F1B, BLMH, C11orf52, CD8B, CDK2, CEP70, CHI3L1, CNOT6L, CNPY3, CSNK1G2, DDIT4, DDR1, DEFB1, DUSP1, EDNRB, EGR1, ENDOD1, EZR, FAM114A1, FASLG, GABBR1, GSN, GUCD1, HADHA, HDAC9, HGF, HLA-E, IGHMBP2, IL3RA, ITGB7, KCNK1, KLRC1, LAMP1, LILRB3, MAP3K11, MAP3K8, NCOA3, NDUFAF4, NETO2, NR2F1, NR3C1, PCDH7, PDIA6, PIGF, PNPO, POLR2E, PSMD7, PTDSS1, PTPN13, PTPRF, RAD51AP1, RIGI, SDHB, SELPLG, SMAD2, SMAD6, SPP1, ST6GALNAC1, TLCD4, TNFRSF10D, TNNT1, WDHD1

Column: ADVS-8-2101458-s008.xlsx-S_Table_8_2_TCGA_cell_death-Unnamed_55
Caption: Supporting Table 8.2  Click here for additional data file
Genes (67): ADAM8, ANGPTL4, APC, APOBEC3G, APPL2, ARL4C, ARL6IP6, BHLHE40, BIRC2, BMPER, CASP2, CCN1, CDCA8, CEP170B, CERS4, COL4A2, CREB1, CTSO, CXCL12, CYFIP2, DEFB4A, DEPDC1, DHTKD1, EGFR, GAS1, GIMAP5, GOLPH3, HBEGF, HCK, IL2, IL3, KLRD1, LPIN1, MAP1LC3B, MAPK12, MAPK3, MASP2, METRN, NME4, NOLC1, NUP62, PAM16, PCIF1, PFAS, POLR2F, PSMD8, PXK, RAB3A, RABGGTB, RELA, RHOB, RNF126, SCAND1, SLA, SLC2A3, SLC50A1, SMG6, SNRPG, STIM1, TNFRSF8, TTF2, TUFT1, WWP1, XIAP, ZC3HC1, ZCCHC10, ZNF124

Column: ADVS-8-2101458-s008.xlsx-S_Table_8_2_TCGA_cell_death-Unnamed_56
Caption: Supporting Table 8.2  Click here for additional data file
Genes (64): ABHD14A, APAF1, ARHGEF39, ATP5MC1, BAX, BIRC2, BRAF, CARD10, CCR10, CD40LG, CFD, CLU, COX4I1, CPT2, CPZ, CRTAM, CTSC, CYP1A2, DAPK1, DPM3, ETS1, F2, FANCA, FERMT2, GAS6, GGA2, GLB1L2, GMIP, GRK4, GTPBP4, HEG1, HMGCR, ID3, IL2RG, INHBB, LCN2, LPIN1, LRRN3, MAP2K6, MAPK13, MSX1, MYORG, NHLH2, NUP37, PARK7, PDCD5, PELI3, PHLDA1, POLQ, POLR2H, PPP1R15B, PSMD9, PTPRC, RBM25, RDH16, RELA, SKA1, SLMAP, SMC2, SSTR2, TUBB4A, UBE2C, VRK3, ZAP70

Column: ADVS-8-2101458-s008.xlsx-S_Table_8_2_TCGA_cell_death-Unnamed_57
Caption: Supporting Table 8.2  Click here for additional data file
Genes (65): AKAP4, AR, B2M, BECN1, BMP7, BST2, C2orf69, CASP1, CD44, CDC20, CDKN1A, CENPE, CHCHD6, CP, CTSV, DNM1, DPY30, ENDOD1, ERBB2, ETS2, F2R, FBXO5, FYN, G2E3, GLRX, HDAC7, HLA-DPA1, ID2, INHBB, IRAK1, KIAA0930, LTBP4, MADCAM1, MAP3K7, MCM2, MX2, MYBPC2, NFKBIA, NME2, NUP50, PHAX, PLCD1, PNP, POLR2K, PRPF18, PSEN2, PSMD10, PTTG1, RAB13, RAPGEF4, RELN, REM2, RHEB, RIPK1, RPS3A, RRS1, SLC16A3, SLC25A25, TACC3, TOMM7, TSPAN5, UBA5, UBE2D1, WIPF1, XIAP

Column: ADVS-8-2101458-s008.xlsx-S_Table_8_2_TCGA_cell_death-Unnamed_58
Caption: Supporting Table 8.2  Click here for additional data file
Genes (65): ADCY9, AGER, ANGPTL3, ANLN, AP3M1, APAF1, APOF, ARAF, CASP8, CCNB2, CCNL2, CD160, CD40, CD58, CDH8, CP, CREM, DCTN1, DHODH, DKC1, EIF2AK2, F2RL1, FANCI, FAS, FOS, GATD3, HES6, IFI6, IL4, ISYNA1, JMY, KPNA2, KPNA5, LDOC1, LILRB1, MAP1B, MAP3K8, MXRA5, MYL9, NCOR2, NRTN, PALD1, PDCD11, POLR2L, PRUNE2, PSEN1, PSMD11, PVR, RAD51C, RANGAP1, RARB, RIT1, RPS28, SAP30BP, SBF2, SHMT2, SLC38A1, SQSTM1, TESPA1, THAP11, TINF2, TNFRSF11B, TOMM22, TOP1, UBQLN2

Column: ADVS-8-2101458-s008.xlsx-S_Table_8_2_TCGA_cell_death-Unnamed_59
Caption: Supporting Table 8.2  Click here for additional data file
Genes (62): ACP3, ARHGAP35, ATP5F1B, BCS1L, BNIP2, CD63, CDAN1, CDC14B, CFAP90, CKB, CTSC, DCTN3, DHRS3, DHX9, DNM2, DUSP11, ELOA, ESYT2, F2RL2, FASLG, FAT2, FGF7, FHOD1, GALNTL6, GMPR2, GTF3C4, GZMA, HCST, HLA-DPB1, IKBKE, IL3, IL5, JUNB, KCMF1, KIF20B, LCK, MAP3K12, MYOC, NECTIN2, NFKB1, NFKB2, NKAIN4, PBK, PIK3CG, POLRMT, PRKX, PSMD12, RETREG2, RPS6KC1, RUNX3, SPDL1, SPTAN1, TAB3, TAF10, TIMELESS, TIMM22, TIRAP, TWIST1, UGT1A1, WASF1, ZDHHC3, ZNF395

Column: ADVS-8-2101458-s008.xlsx-S_Table_8_2_TCGA_cell_death-Unnamed_60
Caption: Supporting Table 8.2  Click here for additional data file
Genes (64): ACIN1, AGFG1, ARIH1, ARK2C, CASP10, CD7, CDKN3, CFHR3, CHMP1A, CNN1, COTL1, CSF2RB, CTCF, CXCL8, DAGLB, DPY19L1, DUSP3, E2F1, ERBB3, FBXO5, GBA1, GEMIN6, HLA-DQA1, HMGB1, HSD11B1, HSPB8, HSPH1, IL10, IL32, KANK2, KIF11, KIF20A, KPNA1, LRP10, MAD2L1, MAP3K6, MYO5A, NCAPD2, NFKB1, NFKBIA, NMI, NSMCE2, OASL, PCGF2, POLR2I, POLR3C, POU2F1, PRDM1, PSMD13, PTGS1, RAD51AP1, RGS1, RGS16, SELL, STAG1, STEAP1, TAF1C, TLE1, TMEM134, TPD52, TRAF2, TRIM9, UBE2C, YWHAH

Column: ADVS-8-2101458-s008.xlsx-S_Table_8_2_TCGA_cell_death-Unnamed_61
Caption: Supporting Table 8.2  Click here for additional data file
Genes (62): ABCA12, ABCB1, ACSM3, ADAM17, AP3D1, ATG101, CCNF, CDK2AP1, CHUK, COX7A2L, DCUN1D2, DESI2, DUSP4, EHHADH, FOXD1, G3BP1, GFI1, GPRC6A, HAUS3, HLA-DQA2, IGF1R, IL6, ITK, KCNA3, KIF4A, KNTC1, KPNB1, LARP7, LBR, LRRC1, MALT1, MAP3K14, MAP4K1, MAPK1, MYLK, N4BP1, NCOR2, NDUFA13, NPM1, OAT, OPN3, PAPOLA, PDZK1, PLEKHA1, PSME1, RGS5, RPL10A, RRN3, SACK1D, SH2B1, SLC38A6, SLC39A4, SLIT3, SOCS3, SOD1, ST3GAL4, STK10, TCF3, TLE3, TNFRSF10A, ULK1, ZNF554

Column: ADVS-8-2101458-s008.xlsx-S_Table_8_2_TCGA_cell_death-Unnamed_62
Caption: Supporting Table 8.2  Click here for additional data file
Genes (62): AGGF1, ATF3, BRF2, C10orf88, CBX1, CCT5, CD164, CDKN1B, CETN3, CHPT1, COL3A1, CYP2J2, DNM2, DUSP6, EGR3, EXO1, FDXR, GAS7, GBP1, GCSH, HLA-DQB1, HLA-DRB1, HMGN3, HMOX1, ICAM1, IDH1, INSIG1, IRAG2, IRF2BP2, KIAA0040, LMNA, LMNB1, MAP2K4, MAP4K5, MELK, MMP13, NBN, NEK7, NFATC1, NNMT, NUSAP1, OSBPL1A, PGF, PGK1, PLCB1, PRKCD, PRSS12, PSME2, RELA, RHD, SEC61B, TAPBP, TRAF1, TRAF2, TRPM2, TXNRD1, TYMS, UBA52, USF2, XRCC5, ZNF22, ZSCAN5A

Column: ADVS-8-2101458-s008.xlsx-S_Table_8_2_TCGA_cell_death-Unnamed_63
Caption: Supporting Table 8.2  Click here for additional data file
Genes (61): ADGRF5, ATOH8, ATP6V1H, BACE2, BID, BRAF, BUB1B, C1orf216, CLN3, CLTB, CRISP2, CRYBG2, CSH2, CYP4F3, DUSP7, EFNA1, ELOVL5, EMC4, EZH2, FAF1, FAS, FBXO17, GAPDH, GBP2, GPX1, H4C15, HERC4, HLA-DRA, HMG20B, IFI44L, ISG20, ITGB8, JUN, LILRB5, LMNB1, LPAR3, MAP7, MLH3, MXI1, NCAPD3, NFIB, NUCKS1, PHIP, POC1A, PRKAR2A, PRPF3, RELL1, RPS27A, RPS6KA2, SDC4, SYT2, TMEM141, TMEM177, TNFRSF10D, TRADD, TXNDC9, UBXN4, WT1, ZBTB18, ZNF81, ZNF85

Column: ADVS-8-2101458-s008.xlsx-S_Table_8_2_TCGA_cell_death-Unnamed_64
Caption: Supporting Table 8.2  Click here for additional data file
Genes (55): ACP5, ADAMTSL4, ALG2, BCL2, C8orf82, CCNB1, CDH5, CFL2, CIPC, DDAH1, DHPS, E2F1, EIF4E, ELK1, F12, FASLG, FPR2, GH1, GNPDA1, HGSNAT, HOMER1, HYOU1, IFIT5, IQGAP3, KCNAB3, KIF2C, KLF2, LY75, MAD2L1, MAPT, MCAT, MCM3, MFF, MVD, MX1, NCAPH, NGF, NOCT, NR3C1, NRIP1, NUDCD2, ODF2, POLR3B, PPM1D, ROR1, RPS6KA3, SLC1A3, SPC25, STAMBP, THEM4, TLNRD1, TRNT1, UGCG, YKT6, ZFX

Column: ADVS-8-2101458-s008.xlsx-S_Table_8_2_TCGA_cell_death-Unnamed_65
Caption: Supporting Table 8.2  Click here for additional data file
Genes (55): ABCA2, ACHE, ACOD1, AKAP10, ANLN, AP2M1, AURKA, BAG1, BIRC2, CADM1, CCDC93, CCL19, CD7, DAXX, DIRAS1, DLGAP5, DMTN, DNPH1, DST, DTL, EMC9, EP300, F3, FOXO3, G2E3, GGH, GH2, GSE1, HCFC2, ICAM1, IL4, LILRB4, MAP7D1, MBP, MEX3C, MTA1, NBEAL2, NPVF, NTSR2, PACSIN2, PASK, POLR3E, POU2F1, PRSS23, SCD, SEC14L3, SLC12A9, SLC27A2, SLC35A1, SOCS2, TMEM254, TNFRSF10B, TPX2, TRAF5, ZMAT3

Column: ADVS-8-2101458-s008.xlsx-S_Table_8_2_TCGA_cell_death-Unnamed_66
Caption: Supporting Table 8.2  Click here for additional data file
Genes (60): ACAT2, AP1S1, AREG, ATG10, BZW1, C3, C8B, CCDC107, CCL2, CDC123, CDC25C, CDC42EP3, CLSTN1, CSDE1, DIABLO, DNASE2B, EIF4EBP1, ETFBKMT, FAM117B, FAS, FASTK, FGF18, G3BP1, GADD45A, GAST, GHR, IL5, ITSN2, KDM4B, KIF2C, KLKB1, LILRA1, LTBP1, LYL1, MAPK3, MARK2, MLYCD, NEMP1, NFKBIE, NLRP1, NMT1, PCDHB15, PLD3, POLR2L, PPP1R15A, PTGS2, RPS6KB1, SGO2, SIPA1, SLC16A3, SREBF1, SULF1, TMEM161A, TNFRSF10C, TTK, UBA52, ULK3, UNC5B, VCAM1, VKORC1

Column: ADVS-8-2101458-s008.xlsx-S_Table_8_2_TCGA_cell_death-Unnamed_67
Caption: Supporting Table 8.2  Click here for additional data file
Genes (62): ADAM23, AGA, AP2S1, ARHGAP10, BRCA1, CANX, CAPN3, CCNK, CD22, CDCA4, CDK1, CEP57, CEP70, CLU, CRISP2, CXCL8, DFFA, DOK4, DUSP10, ESYT1, FXR1, GRB2, HLA-DRB1, HMGA1, ICAM1, KERA, KIF11, LILRB3, LMO4, LTO1, MAP3K14, MFAP4, MKI67, MRPL4, NDN, NGF, NMU, NR2C1, OCLN, OSCAR, P2RY14, PDE7A, PIM1, PLEKHA5, PLPBP, RPS6KB2, SLC16A2, SLC1A5, SPDEF, SPRED1, SYNJ2, TAB2, TFB2M, TMEM106C, TMSB10, TXK, TYROBP, UTS2B, UXS1, VDAC1, ZNF274, ZNF329

Column: ADVS-8-2101458-s008.xlsx-S_Table_8_2_TCGA_cell_death-Unnamed_68
Caption: Supporting Table 8.2  Click here for additional data file
Genes (59): ADRB2, ANKRD10, ANLN, AP3M2, ARHGAP18, AURKA, BCL10, BEX3, BTG1, CASP3, CCDC3, CDH11, CETN3, CREG1, CTSW, CYCS, DNAJC3, EGR2, ELOVL5, FADD, FAN1, FOS, GATA1, GCG, GRB2, GRPEL1, H3C14, HERPUD1, HLA-DRA, HOXB9, HSPA13, HSPA14, IL1RAP, KLRF1, LEPR, MORN1, MRPS2, MTERF1, NDUFC1, NLRP3, PACSIN3, PAK2, PIWIL2, PLEKHA2, POU2F2, RAPGEF1, RIPK3, S1PR3, SMAD1, SMC4, TAF1A, TBC1D10C, TENT2, TNFSF10, TSKS, TXNIP, TYMS, UBE2J2, WDR19

Column: ADVS-8-2101458-s008.xlsx-S_Table_8_2_TCGA_cell_death-Unnamed_69
Caption: Supporting Table 8.2  Click here for additional data file
Genes (59): AGXT2, AKIRIN2, AMPD1, ATP6V0D2, BLNK, C7, CADM1, CAMKV, CANX, CASP9, CRHR1, DESI1, DFFB, DHX33, DST, FADS1, FEM1C, FOXJ3, GCGR, GTPBP1, HDAC2, HDAC3, IL1B, KATNA1, KCTD12, MAPK3, NKX2-8, PARD6A, PGM1, PIK3AP1, PPP1R14A, PTRH2, RABGGTA, RAD51, RAPGEF4, REL, RGS3, RHOA, RIGI, SALL2, SELENBP1, SERPINE1, SLC25A12, SLC29A1, SPEN, SQLE, STIL, STK26, SYCP2, TAF1C, TNFAIP3, TNFRSF6B, TTC23, TUBA1A, UBE2S, UTP23, VCAM1, VPS26B, WWP1

Column: ADVS-8-2101458-s008.xlsx-S_Table_8_2_TCGA_cell_death-Unnamed_70
Caption: Supporting Table 8.2  Click here for additional data file
Genes (58): ANLN, ANXA1, ARHGAP5, ARSA, CCDC50, DBF4, EEF1D, ERCC5, FASLG, FERRY3, FNDC8, FUS, GHSR, GOSR2, GSE1, GZMB, H2AZ2, HCK, IL15RA, IRAK1, IRAK2, JAML, KRABD3, LGALSL, LRRC3, LY96, MAPK4, MAPK9, NAT2, NR1D2, NUDT1, NUDT3, PHTF2, PKP1, PMEPA1, PRRG4, PTMS, PWP2, RAD51D, RASSF4, RHOD, RHOG, SAC3D1, SIAH1, SLC17A7, SLC7A5, SMOC2, SV2B, TAF5, TAGLN2, TIMM50, TMEM41A, TNFAIP2, TP53, TYMS, UBE2C, ULBP3, UNC5A

Column: ADVS-8-2101458-s008.xlsx-S_Table_8_2_TCGA_cell_death-Unnamed_71
Caption: Supporting Table 8.2  Click here for additional data file
Genes (58): APOBEC3B, ARHGDIB, BTK, BUB1, CASP4, CDKL5, CLTA, CTSD, DOCK9, DSP, EMC1, EMC2, EOMES, FADS2, FCGR3A, GABRE, GGTA1, GJC1, H3C13, HGF, HIVEP2, HSPA1A, IL1R1, KIN, KPNA2, LAMP5, LMNA, MAGEH1, MPC2, MRPL20, MYO15B, NAAA, NMB, NR1I3, P2RY10, PANX1, PDGFB, PHOX2B, PLEC, PMPCB, PPP1R15A, PRDM4, PRMT2IP, PSMF1, RAPGEF4, RPL7A, RPS6KA4, SIK1, SOX9, SREK1, SRRM4, TACC3, TCEANC2, TRIM16, TSG101, ULBP2, VMP1, ZWINT

Column: ADVS-8-2101458-s008.xlsx-S_Table_8_2_TCGA_cell_death-Unnamed_72
Caption: Supporting Table 8.2  Click here for additional data file
Genes (57): ARF1, ARF6, ARHGEF2, CAPN10, CDC7, CDK11A, CHEK1, CLTC, CTSB, CTSC, DEDD, DEFB105A, DNPH1, FBXO9, FRZB, GADD45B, GK, GLDC, GNA11, HIGD1A, HILPDA, HLA-A, HNMT, HTT, ING1, IRAK1, KIFC1, LDAF1, MAGED1, MAPK6, MLX, NR1H4, NUP42, NUSAP1, OPA1, PCDHB11, PDZRN3, PMAIP1, PPP2R2A, PRPF38B, PSTPIP1, RAB3GAP1, RNASE1, SGSM1, SORBS2, SPHK1, SREK1IP1, STK3, TBC1D9B, TBX20, TOMM20, TRPV4, UCK2, ULBP1, ZFYVE21, ZNF416, ZNF532

Column: ADVS-8-2101458-s008.xlsx-S_Table_8_2_TCGA_cell_death-Unnamed_73
Caption: Supporting Table 8.2  Click here for additional data file
Genes (53): ADM, AIMP2, ARSB, BCAT2, C2, CASP3, CD160, CELSR3, CSNK1A1, CYCS, DEFB106A, DENND1C, ENTREP3, FASTKD4, FGD6, GDI2, GNA15, GZMA, HLA-B, IFITM1, INSM1, KHK, KIF5B, LHPP, LIG3, LMO2, LRR1, MAPKAPK2, MERTK, NCK2, NFKB1, OAS3, PARP1, PHYH, POLR3D, PSMD6, RIC8A, RIOX2, RNF138, SARAF, SEPHS1, SHC1, SP2, SSBP2, STX18, TBC1D9B, TGFB1I1, TOMM70, TRADD, TRAF1, TRAPPC13, YME1L1, ZNF622

Column: ADVS-8-2101458-s008.xlsx-S_Table_8_2_TCGA_cell_death-Unnamed_74
Caption: Supporting Table 8.2  Click here for additional data file
Genes (54): AKR1C1, BRCC3, CD3D, CDKN2A, CDT1, CNTN1, CPE, CXCL10, CYTH2, DEFB107A, DNAJB2, DPF3, ETNK1, FBXO27, FBXO33, GFUS, GNAQ, HLA-C, HMOX1, ICMT, IFITM1, IL18BP, IL18RAP, IRAK3, KRT78, LYN, MAPK7, MCOLN2, MLLT6, MTCH1, MXI1, NECAB2, NECAP1, NFKB1, NQO1, NRDE2, P2RY12, P3H4, PFN2, PIK3R3, PIM2, PPP3R1, PTCD1, PTP4A1, QDPR, SLC27A2, SLC45A2, SLCO2B1, SNAPC1, SOX4, SS18, TCIRG1, TLR8, TNFRSF14

Column: ADVS-8-2101458-s008.xlsx-S_Table_8_2_TCGA_cell_death-Unnamed_75
Caption: Supporting Table 8.2  Click here for additional data file
Genes (54): ADD3, AKR7A3, ANXA13, AS3MT, ASB17, ASPM, AURKA, BCL2, BMP1, CAMK2G, CASP7, CCNA2, CD3E, CSF2RB, CUL4B, CYTH3, DCTN3, DEFB108B, EEIG1, EIF4EBP1, FADS1, FMNL2, FN1, GNB1, GNS, HLA-DPA1, ICAM1, KLK6, MIS18BP1, MTA3, NR4A2, PA2G4, PDPN, PEMT, PLK1, PNCK, POLR2D, PRKCD, PRKG1, PRPSAP1, RAB5B, RAC1, RALBP1, RPL8, RPLP0, SNAPC2, SOCS3, SP1, SVEP1, TIAL1, USP48, VCP, ZNF460, ZSCAN29

Column: ADVS-8-2101458-s008.xlsx-S_Table_8_2_TCGA_cell_death-Unnamed_76
Caption: Supporting Table 8.2  Click here for additional data file
Genes (53): ACTA1, B3GNT5, BCL10, BCL2L1, BUB1, CASP8AP2, CCP110, CD200R1, CD3G, CDC42, CREM, CXCL12, DEFB110, DNAJB6, DNMT3A, DUSP6, ENPP3, FOXB1, GLP2R, GMFB, GNB2, GUK1, HDAC4, HIPK2, HLA-A, HLA-DPB1, KNOP1, LAMP3, LAS1L, MAN2B2, NACC2, NDUFA2, NFKBIA, NMD3, PAPPA, PARN, PFDN2, PPT2, PRKCQ, SEMA6C, SLC11A1, SNAI3, SNAPC3, SNU13, SPP1, TRIP13, TTPA, TUBB4A, USP18, VAV3, VRK1, WDR11, WSB1

Column: ADVS-8-2101458-s008.xlsx-S_Table_8_2_TCGA_cell_death-Unnamed_77
Caption: Supporting Table 8.2  Click here for additional data file
Genes (51): ANKRD29, APOE, AQP11, ATP6V0B, BAG3, BAHD1, BIRC2, CAMLG, CBX8, CCNB2, CD247, CENPE, CIP2A, CNOT10, COMMD9, CRK, CTPS1, DEFB112, DNASE2, DUSP4, FILIP1L, FOS, GABBR2, GNB3, HDAC1, HLA-DQA1, ID1, IL10RB, IP6K2, LUC7L3, LYPLA1, MAP3K8, MAPK1, MAPK8, MRPL32, MX1, MYC, NDRG3, PDGFA, PDGFRA, PKM, SERPINH1, SLC2A3, SNAPC4, SPINK9, ST3GAL5, STK33, SULT2A1, TMEM63A, TRIM9, VDAC1

Column: ADVS-8-2101458-s008.xlsx-S_Table_8_2_TCGA_cell_death-Unnamed_78
Caption: Supporting Table 8.2  Click here for additional data file
Genes (51): AHNAK, AK2, AKT1S1, ATF4, BCR, C1QB, CAPG, CCDC91, CCNB1, CD8A, CNOT10, DEFB113, DHCR7, DIABLO, EEF1E1, F2R, FSTL1, FXR1, GCH1, GNG3, GRN, HLA-DQA2, HLA-DRA, IRAK3, LGALS12, MAG, MKI67, MRPL40, NAGS, NCS1, NLRP3, PARP1, PRELID3B, PRXL2C, PSMA5, PTPN11, PTPRE, PVALB, RAET1E, RMDN3, RPS6KA1, SCGB3A1, SHISAL2B, SORT1, SSB, TERF2IP, TMEM14A, TP53I3, TRA2B, TRAF3IP3, TRPV2

Column: ADVS-8-2101458-s008.xlsx-S_Table_8_2_TCGA_cell_death-Unnamed_79
Caption: Supporting Table 8.2  Click here for additional data file
Genes (53): ADIPOQ, ADORA2B, AGRN, ARPP19, ASAH1, CD24, CD8B, CDK16, CLTB, COLGALT1, CPED1, CREB1, CZIB, DEFB114, DLGAP5, DTWD1, EFR3A, ENTPD5, EYA4, F2RL1, GLOD4, GNG4, H1-10, HLA-DRB1, IFNAR2, MAPK1, MCAM, MEP1A, MSH2, NAMPT, NAT16, NFKBIL1, NID2, NLE1, NME5, NPRL2, PAQR4, PMS1, PRKACA, PSMA1, PTPN2, PXDC1, RPRM, SEC62, SORBS1, TAF1, TBP, TIMM17A, TIRAP, WDR74, XPO1, YAP1, YPEL5

Column: ADVS-8-2101458-s008.xlsx-S_Table_8_2_TCGA_cell_death-Unnamed_80
Caption: Supporting Table 8.2  Click here for additional data file
Genes (53): AP4E1, ASB11, BCAT1, BRCA1, C1QB, C3orf38, CD19, CD44, CDK17, CENPU, CFAP61, CHUK, CMTM6, CYP26A1, CYP4V2, DEFB115, DFFA, DMD, EIF3G, EIF3J, FYN, GNG5, GTF3C3, HLA-DRB3, IKZF5, INPP4A, KIF15, LHFPL2, LMO2, MAOA, MAPKAPK3, METAP1, MRPL3, MT2A, MYL12A, PAG1, PARD6G, PCNA, PCOLCE, POLR3F, PPP6R1, PRKACB, PRPF39, PSMA2, SAMHD1, SLC25A29, SLC38A4, SRSF9, STK17A, TFAM, TUBB, ZBTB7A, ZSCAN22

Column: ADVS-8-2101458-s008.xlsx-S_Table_8_2_TCGA_cell_death-Unnamed_81
Caption: Supporting Table 8.2  Click here for additional data file
Genes (50): ALDH5A1, ASB5, BCL2L2, BID, BMPR1B, CD34, CD3E, CD48, COL4A1, COPS3, CUTC, DEFB116, EHD1, EVPL, FBXO5, GAL3ST3, GALNS, GCH1, GEM, GNG7, H2AC19, HLA-DRB5, HMGCL, HRAS, HTATIP2, IFIT2, KDM4A, LAGE3, MAOA, MAP4K3, MFAP4, MOBP, MT1X, MTCL2, MYOC, NRBP1, OR1F1, OSBPL1A, PHGDH, POU2AF1, PRKACG, PRPS2, PSMA3, RPE, SELENOW, SEMA3C, TOR4A, TSC22D3, TUBA4A, TXNDC9

Column: ADVS-8-2101458-s008.xlsx-S_Table_8_2_TCGA_cell_death-Unnamed_82
Caption: Supporting Table 8.2  Click here for additional data file
Genes (46): ALDH3A2, ALDH5A1, AP4M1, ARMCX2, ASB6, CD40, CDO1, CEBPB, COL1A1, CREBRF, DEFB119, FBXO17, GADD45B, GNG10, GPX1, GTF2H5, HLA-F, HSD3B7, INTS9, ITGA6, KPNA2, LTBP4, MAP4K2, NOS1AP, OSBPL3, PDXK, PLEKHH3, PPP3CB, PRC1, PSMA4, SCHIP1, SH3BP1, SLC19A2, SLC4A4, SMNDC1, SPATA2, STK26, STMN1, SWAP70, TAF9, TEX35, TSC22D1, UBE2C, USP12, VPS18, ZNF33B

Column: ADVS-8-2101458-s008.xlsx-S_Table_8_2_TCGA_cell_death-Unnamed_83
Caption: Supporting Table 8.2  Click here for additional data file
Genes (51): ABCA2, ALAS1, ASB7, ATP7B, BCL6B, CD40LG, CRELD2, CSGALNACT2, CTBP1, DEFB121, DLG3, DYRK3, EARS2, EIF4E, ERAL1, GBP4, GID4, GJA1, GNG11, HLA-G, HSPA1B, INF2, ITGAV, JAG2, KIF4A, KLF6, LETM2, MAPK8, MEP1B, MICOS10, MRPS31, MTHFS, MX1, NGF, PICK1, PKM, POLA2, POLD1, PSAPL1, PSMA5, TCL1A, THRAP3, TLE3, TNFAIP8, TP53, TTC9B, UBTF, USP13, WDR26, ZBTB25, ZNF292

Column: ADVS-8-2101458-s008.xlsx-S_Table_8_2_TCGA_cell_death-Unnamed_84
Caption: Supporting Table 8.2  Click here for additional data file
Genes (51): ARAP3, ASB8, ATAD2, BCL2L1, CD81, CHST15, CLIP2, CPA2, DEFB123, DGKE, EIF4E3, ETS2, FAP, FBXO41, GBP5, GK, GLRX, GNGT1, IDUA, JADE1, KIF5B, LAMB2, LSM4, MAPKAPK5, MARCKS, MLLT3, NPL, OLIG2, P2RY6, PDK4, PELI1, PGM1, PPP3CA, PRC1, PRSS41, PSMA6, RAB3IP, RIC8A, SLC24A3, TBPL1, TLK1, TRPV5, USP11, USP13, USP27X, USP9Y, XPO1, ZDHHC3, ZNF143, ZNF436, ZPBP

Column: ADVS-8-2101458-s008.xlsx-S_Table_8_2_TCGA_cell_death-Unnamed_85
Caption: Supporting Table 8.2  Click here for additional data file
Genes (50): ABTB1, AIMP1, AKR1C2, ANP32E, ARRB1, ASB9, ASRGL1, BLK, CA2, CD248, CDH1, CISH, CLU, CPOX, CSF3, DEFB124, DHX40, DNAJA2, DNAJC2, EAF2, EIF5, EPRS1, GLG1, GLOD4, GNGT2, HRAS, HYLS1, IDS, LGALS9, MAPK14, MSH2, MTERF1, MZT1, NASP, NR1I2, NRAS, OASL, PIK3CA, POLK, PSMA7, PTTG1, RGS2, SLC18A1, SOCS3, TAF1A, TSPAN33, UBXN11, WDR73, ZCCHC24, ZMYND11

Column: ADVS-8-2101458-s008.xlsx-S_Table_8_2_TCGA_cell_death-Unnamed_86
Caption: Supporting Table 8.2  Click here for additional data file
Genes (49): ADRA2A, ARFGAP3, ARFRP1, ATP6V0C, ATXN3, CAPN1, CAPN5, CENPA, DEFB125, DYNLL2, FZR1, GABPA, GAPDH, GNRH1, H2AZ2, H4C9, HCAR2, ICAM1, ICMT, KIF11, KMT5B, MAGEA1, MAPK12, MATK, MCL1, MRPL19, NAA40, NABP1, NINL, PDLIM7, PI4K2A, PIK3CB, PIPOX, PSMB1, RABGAP1L, SATB1, SNX24, STAM2, STAT5A, TFDP2, THAP12, THEM4, TLE1, TMT1A, TNPO2, TOB2, TRIB1, UNG, XPO7

Column: ADVS-8-2101458-s008.xlsx-S_Table_8_2_TCGA_cell_death-Unnamed_87
Caption: Supporting Table 8.2  Click here for additional data file
Genes (49): AIF1, AMD1, AMIGO1, ANP32A, BCL6, C8A, CCL3, CDK1, CENPM, COL10A1, CTSD, CXCL2, DEFB118, DEFB128, DHRS7C, EIF4G3, ETF1, F13A1, FAS, FBN1, FBRS, GALC, GNRH2, GPN1, H2AC14, HSPBP1, IRF8, LRRC58, MAP3K20, MXD1, MYOM2, NEK2, NMI, NMNAT1, NTF3, PAFAH1B1, PARP1, PBX4, PCED1A, PON2, PPP1R10, PSMB2, RELA, SELENOH, SERPINE1, SPON2, TRIP13, UBE2F, UBE2R2

Column: ADVS-8-2101458-s008.xlsx-S_Table_8_2_TCGA_cell_death-Unnamed_88
Caption: Supporting Table 8.2  Click here for additional data file
Genes (48): ALDH1B1, ANTXR1, AP2M1, ARMC2, ASB15, AURKB, BRSK1, CAMKMT, CAP1, CASD1, CD79B, CEMIP, CHAF1B, DDX3X, DEFB130A, DFFA, GNPTG, GNRHR, H2AC6, HEMK1, HID1, HSPG2, IFI27, KCNJ8, LCN10, MAPKAPK2, NADK, NEK7, NUP205, PBK, PLK1, PSMB3, PTK7, PTPRG, RAP2B, RPIA, SHCBP1, SLC25A6, SLC3A2, SLFN12, SULF2, TGFA, TRIB3, TSEN2, UBN1, WNT7B, ZKSCAN5, ZNF587

Column: ADVS-8-2101458-s008.xlsx-S_Table_8_2_TCGA_cell_death-Unnamed_89
Caption: Supporting Table 8.2  Click here for additional data file
Genes (49): ADK, ANXA10, AP1S1, APOBEC3B, ASB12, ASH2L, BCL10, CALCRL, CDR2, CGA, CLEC1B, CYCS, DR1, DTL, DYRK3, GPR4, GRB2, H2AC4, H3-3B, HAGH, HDGF, HOXD1, HSPA4, IFI35, IFT27, IRS1, KCNK16, KNSTRN, LAMB1, LIPG, LRRC40, LTB4R, MGAT2, MSRB1, NDUFAF6, NEU1, PELI3, PSMB4, PSMD12, PSMG1, QPRT, RAN, RGS13, RNF111, STEAP4, TGFB2, THRA, TROAP, UTS2R

Column: ADVS-8-2101458-s008.xlsx-S_Table_8_2_TCGA_cell_death-Unnamed_90
Caption: Supporting Table 8.2  Click here for additional data file
Genes (48): AP2S1, ATP1B2, AURKB, BMP2, CD55, CDKL4, CENPE, CHMP7, CUTA, DFFB, DOK4, ECHDC3, FAM20A, FBXW11, FJX1, GNA13, H2AC18, IFIT2, IL4R, KLF4, M6PR, MAP3K14, MCM2, MKNK2, MRPL34, MSMO1, NACC2, NEUROG3, NME1, NOCT, OBI1, OTUD4, PDK1, PFDN1, PIM1, PSMA8, PSMB5, RASGRP2, RGS16, RRM2, SCD, SIK3, SNUPN, ST3GAL1, TTC17, UGT1A9, XCR1, YKT6

Column: ADVS-8-2101458-s008.xlsx-S_Table_8_2_TCGA_cell_death-Unnamed_91
Caption: Supporting Table 8.2  Click here for additional data file
Genes (48): AKAP8, APRT, ATCAY, CDC20, COL9A3, CSK, CTDSP2, CTHRC1, DNM1, DTYMK, DUSP16, DYNLL1, E2F6, GUSB, H2AC20, HLA-DMA, HPD, IFIT1, IFT43, IKBKE, IRF9, LRP8, MED26, MTCH2, NAB2, NR2C1, NUF2, NUP98, OXCT1, PIK3CD, PSMB6, RASGRP2, RFXANK, RXRG, SENP5, SMURF2, SSX3, ST3GAL2, TAB3, TFAP2A, TGFB1, TMEM106C, TSPYL2, UBE2J2, USP14, UTS2R, VEGFC, ZBTB46

Column: ADVS-8-2101458-s008.xlsx-S_Table_8_2_TCGA_cell_death-Unnamed_92
Caption: Supporting Table 8.2  Click here for additional data file
Genes (46): ADGRV1, ADM, AP3S2, APOF, ARHGEF17, BCL3, BMPR1A, CCNE2, DDX21, EID1, FLRT2, FLYWCH2, GABARAPL1, GPR17, IDI2, IFIT3, IFITM1, IGF1R, KLC3, KLHL24, KLHL42, KYNU, LAT2, MAGEB1, MPHOSPH6, MTERF4, PDCD10, PEBP1, PIK3AP1, PRPSAP2, PSMB7, RIT1, RORC, SLC25A6, SPRY2, SUB1, TKFC, TM9SF3, TMEM268, TRAF2, WDR5, WDR62, YBX3, ZBTB11, ZBTB24, ZNF281

Column: ADVS-8-2101458-s008.xlsx-S_Table_8_2_TCGA_cell_death-Unnamed_93
Caption: Supporting Table 8.2  Click here for additional data file
Genes (46): ANAPC15, ARAF, BHMT2, CAT, CDKN3, CFLAR, CLPP, ELL2, ERAL1, GLA, H2BC13, HDAC2, HSD17B3, HUS1, IDH1, IFNA1, ISCU, ITGA5, JAML, LDB3, LPAR4, MCL1, MPP1, MSL2, MYO9B, NDUFAF7, NTHL1, ODF2, OSGIN2, PKN1, PRKAR1A, PSMB8, PSMC1, PSTPIP1, PTK2, PYCARD, RAD51AP1, RAPGEF6, RPL13A, SORD, SPHKAP, TMEM121, UBA1, UBE2U, VCF1, ZYX

Column: ADVS-8-2101458-s008.xlsx-S_Table_8_2_TCGA_cell_death-Unnamed_94
Caption: Supporting Table 8.2  Click here for additional data file
Genes (48): ACP6, ANP32B, ARFGAP3, BNIP3L, BTD, CASP6, CD320, CLTA, CLTC, CTLA4, DOCK4, EIF3A, FASLG, FOXS1, FPGT, GGA3, GNB4, GPAA1, GRK4, H2BC15, HSPA2, IFNA2, KCNH2, KIF23, MAP3K14, MCHR1, MXRA8, NDC80, PHIP, PMAIP1, PPP1CB, PSMB9, QSOX1, RAB5IF, RSRC2, SAC3D1, SAT1, SKIC2, SLC66A2, SOX4, SPP1, SPRY1, SRPK2, TBK1, TSPAN7, VAMP7, VAV1, ZNFX1

Column: ADVS-8-2101458-s008.xlsx-S_Table_8_2_TCGA_cell_death-Unnamed_95
Caption: Supporting Table 8.2  Click here for additional data file
Genes (48): ADRA2C, AKAP12, ARHGAP35, ATP6V0A2, BMP7, BTG1, CA12, CCNB3, CENPA, CETN3, CFH, CFLAR, CHD1, CLTC, CMTM3, CTH, CTSB, CXCL2, CYP24A1, DUSP10, ECHDC2, EPOR, ERAP1, FCGR2B, FDXR, GSR, H2BC14, IFNA4, IGFBP7, IRS1, ISL2, KIF20A, LMNB1, LYAR, MED21, MLNR, NQO1, PGF, PPP3CA, PRKAR2A, PSMB10, REPIN1, SHKBP1, SPEF1, TGFBR1, TGIF1, TOMM20, VOPP1

Column: ADVS-8-2101458-s008.xlsx-S_Table_8_2_TCGA_cell_death-Unnamed_96
Caption: Supporting Table 8.2  Click here for additional data file
Genes (47): ADISSP, BTG3, CAMK4, CBX5, CBX6, CENPA, CHST11, CTSD, CZIB, DEK, DHRS2, DTWD1, E2F8, EBP, ENC1, FFAR1, FUCA1, HLA-F, HSPA1A, IFNA5, KCNG1, KCNMA1, LECT2, LRR1, LSM1, MAP2, MYH10, MYO5A, NRAS, PAOX, PAXIP1, PIK3R4, PRKAR1B, PSMC1, RAD23B, RBM14, REST, RGS16, RMI2, SCCPDH, SIDT2, SLCO2B1, TRADD, UBB, URI1, ZFC3H1, ZNF593

Column: ADVS-8-2101458-s008.xlsx-S_Table_8_2_TCGA_cell_death-Unnamed_97
Caption: Supporting Table 8.2  Click here for additional data file
Genes (47): ANXA2, ASIC2, BCL9, C1QA, C1orf50, CALB1, CCR2, CDK1, CKS1B, CKS2, CPNE3, CTSH, CYP2C9, DSCC1, ENPP5, ETS2, EXOG, FFAR3, FOXF2, GABRA5, GART, GATA2, GCC1, GLS, GNG5, H1-2, HSPA8, IFNA6, KIF20B, MATK, MEMO1, MLEC, NISCH, NPC2, OLIG2, PDE4D, PDGFRA, PDXP, PSMC2, SFPQ, SLC6A2, SNRNP48, STAMBPL1, TGFB3, UBE2K, ZNF263, ZNF611

Column: ADVS-8-2101458-s008.xlsx-S_Table_8_2_TCGA_cell_death-Unnamed_98
Caption: Supporting Table 8.2  Click here for additional data file
Genes (48): AOX1, ARL4D, ATP6V0D1, CAPN7, CCDC6, CCR6, CHEK2, CITED2, CTSK, DBN1, DENND1A, FFAR2, GALNT14, GFM1, GNB1, GTPBP3, H2BC9, HMGB1, IFNA7, IFT25, IL1RN, INAFM1, LDLR, LSS, MSRA, PAK1, PIK3CG, PIMREG, PPBP, PPP4R3B, PRKD1, PSMC3, RRP12, RTN1, SHANK2, SHISAL2B, SLC25A5, SLC5A9, SORL1, TGIF1, TTK, TUBB2A, TUSC3, UCK2, WWTR1, XPA, ZNF217, ZNF45

Column: ADVS-8-2101458-s008.xlsx-S_Table_8_2_TCGA_cell_death-Unnamed_99
Caption: Supporting Table 8.2  Click here for additional data file
Genes (46): AIFM1, ARL4A, BIRC2, CCNA2, CDKN3, CIRSR, CLMB, CTNS, CTSL, CXCR3, CYP27A1, DNAJB1, DUSP9, EFNB2, ELP3, ENTPD4, FBN1, FBXO27, FRA10AC1, GADD45B, GDF10, GLRX3, GRK5, GUCY2C, IFNA8, MAP3K4, MTRES1, MYC, NCAPG, NUFIP1, OR51B2, PDPN, PSMC4, RNF141, SEC24D, SLC37A4, SLC39A6, SMIM20, SP1, SPAG5, TALDO1, TMCO6, TMEM131, TSC22D2, UBC, USP12

Column: ADVS-8-2101458-s008.xlsx-S_Table_8_2_TCGA_cell_death-Unnamed_100
Caption: Supporting Table 8.2  Click here for additional data file
Genes (41): ASB17, BCAR3, BCL2L15, BIRC3, CD63, CENPM, CLK1, CTSV, CYSLTR1, DNAJA4, ECHDC3, GPLD1, GRB2, HDAC9, HMOX1, HNF4A, IFNA10, JUNB, KDELR2, KIF18B, MAP3K13, MDM2, MRPL10, NOS2, NTRK1, OAS1, PATJ, PEX3, PGM2, PLSCR1, PPM1F, PPP1R15A, PSMC5, SGSH, SINHCAF, SLC7A6OS, SNRPD1, STX4, SYNM, SZRD1, WEE1

Column: ADVS-8-2101458-s008.xlsx-S_Table_8_2_TCGA_cell_death-Unnamed_101
Caption: Supporting Table 8.2  Click here for additional data file
Genes (45): AK4, AP1M2, CCK, CD19, CDK5, CENPN, CKAP5, CXCL6, DTX3L, FBXW11, FLVCR1, FOS, FOXK2, GRP, H2AZ2, H2BC17, HNRNPM, HSP90AB1, IFNA14, IL33, MCL1, MFGE8, MX2, NATD1, NUDT14, NUP35, OAS1, PCNA, PEG10, PIK3R1, PSMC6, PVR, RTN3, RWDD2B, SEL1L3, SLC25A30, SLC6A8, SRPRA, SRSF11, TBC1D1, TBK1, TST, TUFT1, UBE2C, USP25

Column: ADVS-8-2101458-s008.xlsx-S_Table_8_2_TCGA_cell_death-Unnamed_102
Caption: Supporting Table 8.2  Click here for additional data file
Genes (46): AGK, AKT3, ANKRD27, APOC1, BORCS7, BTLA, CCNT1, CD200R1, CD68, CDC6, CFI, CGNL1, CHD2, CWC15, DEPP1, DHRS2, GRK6, GRPR, H2BC21, HMG20B, IFNA16, MACROD1, MAP3K2, MATN2, MET, MFAP1, NMU, NQO1, NT5C, PARP4, PCCB, PIK3R2, PRIM1, PRKCG, PSMD1, RALGPS2, RPS6KA2, SERPINA10, SNCG, SOS1, STING1, TLR3, XRCC4, ZBTB18, ZSCAN9, ZWINT

Column: ADVS-8-2101458-s008.xlsx-S_Table_8_2_TCGA_cell_death-Unnamed_103
Caption: Supporting Table 8.2  Click here for additional data file
Genes (43): ACACA, AKAP17A, ALDH18A1, AOC3, BCKDHB, BHLHE40, CD63, CLP1, COQ8A, CTSO, CYP4F2, DUSP4, GPR132, GPR35, H3C1, HSPH1, IFNA1, IFNA17, IFT81, KLHL8, LMBRD1, LMNA, MAP3K8, MOAP1, NCBP3, OSTF1, PEX1, PLPP3, PNMA1, PRKCD, PRRX2, PSMD2, PSRC1, RCL1, RHCE, RHOH, SAP30, SLC25A20, SRPK1, TWF2, UGDH, ZEB1, ZRSR2

Column: ADVS-8-2101458-s008.xlsx-S_Table_8_2_TCGA_cell_death-Unnamed_104
Caption: Supporting Table 8.2  Click here for additional data file
Genes (42): ADAM23, ANXA1, CACNA1E, CASP1, CDT1, COPB1, CTSS, DPYSL2, EXOSC9, FGF19, GLB1, H3C4, HIF1A, IFNA2, IFNA21, IFNGR1, IGF2BP2, JUN, KDM3A, LUM, MBTPS2, MMP13, NDC80, PCLAF, PKDCC, PRELP, PSMD3, PTGS1, RABIF, RAET1E, RARRES2, RITA1, RRAGD, SCHIP1, SETD7, SLC38A3, STK11, TNPO1, TUBA4A, TWIST2, WARS2, XYLB

Column: ADVS-8-2101458-s008.xlsx-S_Table_8_2_TCGA_cell_death-Unnamed_105
Caption: Supporting Table 8.2  Click here for additional data file
Genes (43): AMD1, AP1S2, AP3D1, ARHGAP29, ARHGDIG, BNIP3, CPSF2, CR1, CTSF, CUL2, CXADR, CYP4F2, EEA1, GCC2, H2AZ1, H3C3, HBS1L, HCRT, HMGN3, IFNA4, IFNAR1, ISG15, LRRC42, LYPLA2, MARCO, MKRN1, MTUS1, OMP, OVGP1, PRAP1, PSMD4, RAG1, RYR3, SH3GL3, SHCBP1, SYT4, TANK, TEKT5, TENM4, TULP4, UBE2D3, WDR4, WDR77

Column: ADVS-8-2101458-s008.xlsx-S_Table_8_2_TCGA_cell_death-Unnamed_106
Caption: Supporting Table 8.2  Click here for additional data file
Genes (42): ABRAXAS1, ATL2, BAZ1A, CREB1, CYBA, DMTN, DYNLL2, EPHB1, ERAP1, ETNPPL, GBP7, GGCX, GJB3, H2AC8, H3C6, H4C3, HCRTR1, HECTD3, ID1, IFNA5, IFNAR2, ITPR1, LOXL3, MANBA, MYBL2, PIGF, PLSCR1, POU2F2, PSMD5, SERPINA1, SON, SRSF3, STX6, TBC1D30, TBL2, TK1, TMEM179B, UPF2, VCAN, WDFY3, ZC3HAV1, ZNRF2

Column: ADVS-8-2101458-s008.xlsx-S_Table_8_2_TCGA_cell_death-Unnamed_107
Caption: Supporting Table 8.2  Click here for additional data file
Genes (43): ANO10, AQP3, ASF1A, ATF2, AXDND1, C1S, CCNL1, CYBB, GNAT1, GSDMA, GTF2H5, H3C11, HCRTR2, IFNA6, IFNB1, IRAK1BP1, KDR, MAN2B1, MARCKS, MRM1, NBPF10, NCEH1, PEX3, PKMYT1, PMP22, PODXL, PSEN1, PSMD7, REV3L, RGN, SCARB2, SGSH, SLC31A2, SOFU1, SRC, TAF9, TMPO, TMSB10, TWF1, UBAP2L, ZC3HC1, ZFX, ZMYM3
